Gene lists read by software from the paper's tables and supplementary files (Rummagene). Names were converted to human gene symbols, whatever the organism studied; row order is not kept.

Genes (5): CBY2 GTF2F2 HTR2A MASTL WDFY2
Column: ajas-18-0274.nxml--Candidate_nearest_gene
Caption: of more than 0.4 and the values of beta on GGA1 were all negative (**Table 4**)  Information of 17 SNPs on GGA1 and genomic regions to internal organ weightGWGTF2F2SPERTHTR2AWDFY2WDFY21ALG11/CKAP2GTF2F2/KCTD4

Paper: PMC6409475
